Paper: PMC7575511
Source: Rummagene, which extracts columns of genes from supplementary tables. Genes are given as human symbols even where the study used another organism, and not in the table's order.

Column: 10637_2020_Article_952.nxml--Hypothyroidism_related_genes
Caption: module analysis, and visualization based on the 22 genes in the hypothyroidism group and **1**  Top five hub genes identified from the PPI networksGeneALBFCGR2BCD44LCN2CD74
Genes (5): SPP1 MIF PPARG ALB MAPK1

Column: 10637_2020_Article_952.nxml--Unnamed_2
Caption: module analysis, and visualization based on the 22 genes in the hypothyroidism group and **1**  Top five hub genes identified from the PPI networksGeneALBFCGR2BCD44LCN2CD74
Genes (5): ALB CD44 LCN2 CD74 FCGR2B
